Paper: PMC11383371
Gene lists read by software from the paper's tables and supplementary files (Rummagene). Names were converted to human gene symbols, whatever the organism studied; row order is not kept.

Column: jciinsight-9-169647-s200.pdf-6-Unnamed_0
Genes (6): BLK, BTK, EGFR, ITK, JAK3, TEC
